Paper: PMC9447902 (part 1 of 2)
Gene lists read by software from the paper's tables and supplementary files (Rummagene). Names were converted to human gene symbols, whatever the organism studied; row order is not kept.

Column: Table_8.XLSX-Sheet1-gene
Caption: in the group with MMSE scores ranging from 11 to 26 (Figure 8 and **Supplementary Table 8**)  Click here for additional data file
Genes (11): KLF6, SMC2, STAT3, CEBPD, USF1, SDC4, BCL6, IRS2, FSTL1, CEBPB, HIF3A

Column: Table_7.XLSX-Sheet_1-sample
Caption: of AD, while USF1 had negative correlation with the clinical severity (Figure 7 and **Supplementary Table 7**)  Click here for additional data file
Genes (16): SMC2, BCL6, IRS2, USF1, SDC4, FSTL1, KLF6, RFC3, HSPB1, HIF3A, CEBPD, HSP90B1, STAT3, CEBPB, RORA, RRAGB

Column: Table_5.XLSX-T_cells_CD4_naive-p0_05R0_3-T_cells_CD4_naive
Caption: in different ways after correlating Q-ADG expressions with immune cells scores measured by CIBERSORT (**Supplementary Table 5**)  Click here for additional data file
Genes (88): STAT3, PDGFC, RAC3, MT-ATP6, FGFR2, ALDH2, TCHP, XPO1, ARF4, THRB, FOXO3, BCL6, SET, FLCN, ATF4, DEK, SMAD3, EPAS1, UBE2S, GIT2, IRS2, CRYAB, LAMA5, ABL1, PCGF5, HDAC9, RAF1, WASF2, HDAC1, EDN1, PTPRJ, ARNT2, UBE2N, CEBPB, EFNA1, RRAGC, HIF1A, RNPC3, CCNB1, RHOU, FYN, NSUN2, RAB1A, EIF3L, AAAS, DAG1, NEK9, ACTB, LPAR3, NOP58, NEK7, S1PR1, MYOD1, KIFC1, ACTN1, EPS8, BRD1, MCM7, PRR5, LBR, RHOB, RORA, CDK8, CD81, LAMB3, BRD8, UTRN, SNW1, DVL1, MT-CO2, NRG4, GREB1, PTPRK, CDKN3, FGFR3, NCOR2, KAT2B, GRIA2, SDC3, SAT1, CWC27, SDC4, PLCG1, LRIG1, AIP, RAP1B, RBL2, UBB

Column: Table_5.XLSX-B_cells_naive-p0_05R0_3-B_cells_naive
Caption: in different ways after correlating Q-ADG expressions with immune cells scores measured by CIBERSORT (**Supplementary Table 5**)  Click here for additional data file
Genes (6): PTPRK, NOP58, UBB, FGF2, IDH3A, ATP5F1E

Column: Table_5.XLSX-T_cells_follicular_helper-p0_05-T_cells_follicular_helper
Caption: in different ways after correlating Q-ADG expressions with immune cells scores measured by CIBERSORT (**Supplementary Table 5**)  Click here for additional data file
Genes (81): FOXO1, SRRM2, NOS2, LRIG1, EDN1, THRB, EGR2, BAG3, GPC1, KIFC1, DCC, RFC3, CD81, CRKL, SYNJ1, FXR1, HSPB1, NEK2, ANXA5, WDR5, NEK7, RAC3, IDH3A, GRM2, MAEL, VWF, HDAC9, ASAP1, PREP, DLG3, CWC27, EPHA3, PLS1, MEF2C, SMAD3, WASF2, GRM5, RAD1, KAT2B, RNPC3, GREB1, NTRK2, TEX10, RORA, PLCB1, RAF1, STS, HSPB3, LPAR1, WNT2, CCNB1, FHL2, EPS8, ANLN, RHOU, NEK9, MED1, GRIA3, SMYD3, SDC3, TUB, HDAC1, EFNA1, STAT3, DAPP1, RTN4, FGF2, RBL2, FGFR2, SGK1, AKAP5, SDC4, MYO6, SOX2, HIF3A, TF, ABL1, TRIP6, LRRC7, BAG4, CRYAB

Column: Table_5.XLSX-Monocytes-p0_05R0_3-Monocytes
Caption: in different ways after correlating Q-ADG expressions with immune cells scores measured by CIBERSORT (**Supplementary Table 5**)  Click here for additional data file
Genes (6): NEK2, MED1, GRIA4, TEX10, HDAC9, NGF

Column: Table_5.XLSX-Macrophages_M1-p0_05R0_3-Macrophages_M1
Caption: in different ways after correlating Q-ADG expressions with immune cells scores measured by CIBERSORT (**Supplementary Table 5**)  Click here for additional data file
Genes (8): MYOF, RAF1, RHOB, HSPB3, RAD1, DLG3, CRKL, SMC2

Column: Table_5.XLSX-Dendritic_cells_activated-p0_05-Dendritic_cells_activated
Caption: in different ways after correlating Q-ADG expressions with immune cells scores measured by CIBERSORT (**Supplementary Table 5**)  Click here for additional data file
Genes (39): HMGB1, NCOR2, CD81, PTGDS, ABL1, TEX10, CWC27, TF, ANXA5, RAC3, SMAD3, MYOF, FXR1, RRAGC, RORA, THRB, GGA3, DEK, STAT3, ALDH2, FYN, EPS8, WASL, MYO6, CRYAB, MED1, MMP16, SGK1, KIFC1, FOXO3, NEK9, RAP1B, ATF4, RNPC3, XPO1, PLCG1, ARNT2, CDK8, ERBB3

Column: Table_3.XLSX-Frontal_Cortex-gene_symbol
Caption: data. The article’s primary material relied heavily on frontal cortical data. Supplementary Tables 2, **3**  Click here for additional data file
Genes (206): RORA, FOXO6, CSK, STMN1, SOX2, RRAGB, FYN, FLCN, TGFB1, LRIG1, RBL2, XPO1, CDKN3, TEX10, ACTB, AKAP5, TF, CDC37, NSUN2, NRG4, CDK8, PRC1, STAT3, LPAR1, RHOB, GRIA4, PCGF5, ANXA5, IRF7, LBP, BAG3, EGR2, LAMB3, SDC4, PRR5, FGFR2, UTRN, WASL, ABL1, BAG4, PTPRJ, NEK9, FOXO1, FHL2, AP2A1, GREB1, BLNK, EIF3L, WNT2, PLCG1, IRS2, S1PR1, PTPRK, RNPC3, LRRC7, SEPTIN1, UBE2H, NOS2, FOXO3, EPHB3, GRIA2, CAV1, BRD8, MT-ATP6, KIFC1, SRRM2, KLF6, AMER1, STAT4, RRAGC, NEK7, UHRF1, KAT2B, RAB1A, HSPB3, SMAD3, CEBPB, CRYAB, SYNJ1, RFC3, CCNB1, STS, ACTN2, WASF2, RAC3, DAG1, MYO6, AAAS, KLKB1, ADH4, ELMO1, ASAP1, IL1R1, FGFR3, RAD1, BCL6, UBB, MED1, DEK, ACTN1, CDK1, S1PR3, NEK2, DLG3, PLS1, FXR1, ATF4, ARNT2, SMC2, MT-CO2, CD81, LPAR3, CEBPD, TRPV4, PTGDS, EPS8, SDC3, UBE2T, MCM7, PLCB1, MYOF, THRB, BDNF, SRA1, TCHP, EFNA1, GPX3, ARF4, CALM1, SAT1, CRKL, RAP1B, HGF, EPHA3, DVL1, CCNA1, NUF2, CDK7, CDCA5, SET, TUB, TRIP6, RTN4, LRP1, GPER1, HIF1A, VEGFA, IDH3A, DAPP1, CASP7, GIT2, ATP5F1E, EPAS1, CXCR4, FGF2, MAEL, NINL, TPX2, RAF1, LBR, USF1, WDR5, NOP58, ESPL1, XIAP, LSM4, ALDH2, MCM4, DCC, GRIA3, MMP16, MYOD1, AIP, MEF2C, ERBB3, CDK5, NCOR2, NGF, FGR, CWC27, EDN1, SMYD3, MLC1, HIF3A, SNW1, UBE2S, HSPB1, NTRK2, HDAC1, UBE2N, HMGB1, LAMB2, GRM2, GRM5, GPC1, ANLN, VWF, PREP, PDGFC, RHOU, AREG, GGA3, LAMA5, HDAC9, SGK1, BRD1

Column: Table_3.XLSX-Entorhinal_Cortex-gene_symbol
Caption: data. The article’s primary material relied heavily on frontal cortical data. Supplementary Tables 2, **3**  Click here for additional data file
Genes (132): VCAM1, DISC1, MCM7, SNRPA, DDX21, RPTOR, PIN1, GNAL, SRRM2, MET, PDK2, ACTN2, RAB1A, NEK2, PCGF5, LAMB1, PI4KA, RYBP, NEK7, FGFR2, CDK5, HSPB3, CDC37, DHDH, LIN37, TF, XPO1, NASP, UBE2T, L1CAM, NEO1, MLC1, NINL, ALDOA, DDB2, ORC5, CXCR4, PRR5, RHEB, FES, ATF2, UBE2S, LYN, VWF, DVL3, EPS8, LTC4S, SGK1, WASF2, KIZ, PROC, EPHB6, LRIG1, GRIA4, GPC1, BAD, TAF1C, ITPR3, EFNB3, FGFR3, SF3A2, CEBPD, DPCD, EPAS1, PYGB, SEPTIN1, TPX2, BAG3, LPIN2, RRAGB, CALM1, NRG4, LSM7, MMP14, MYOF, SDC4, AP2M1, CDK2, NUP93, GNA11, ADH1B, NANOG, ANXA5, ANLN, GAB2, CWC27, EFNA1, HSPB8, MAEL, EIF3G, LSM4, TERT, CD44, IRF1, HUS1, LBR, CALR, NCAM1, NET1, EPHA3, TELO2, IRS2, IDH3G, AKT3, SF3B2, CRYAB, DOCK1, S1PR3, SDHB, DMAP1, FOXO6, HDAC7, CEBPB, NR0B2, EPHA7, GLI2, AMPH, IL6, KAT2B, TSC2, PREP, LEF1, VAV3, CAV2, BCL6, RHOU, CDK7, UBE2N, LPAR1, GRM5, GPER1, EGFR

Column: Table_3.XLSX-Temporal_Cortex-gene_symbol
Caption: data. The article’s primary material relied heavily on frontal cortical data. Supplementary Tables 2, **3**  Click here for additional data file
Genes (256): LPIN2, LRIG1, NSUN2, BRD1, CCM2, DMD, UBE2N, RHOA, PLCG1, MUC4, EPHB1, EIF3K, PTTG1, ANXA5, KIZ, EGFR, KDM1A, ALDOA, CALM1, APC, CEBPB, SHB, SVIL, TEX10, TLN2, TBP, CHD8, MAP1B, LYN, S1PR1, TTI1, SMAD2, BCL6, FOXA1, HGF, HDAC6, CD81, PDGFC, VCAM1, LAS1L, DHDH, CDC37, RALB, RAF1, MCM4, RORA, SUMO1, FGFR3, DLG3, SDC4, NUP43, PI4KA, AP2M1, NGEF, TRIP6, PYGM, CWC27, SHC4, GAR1, ALDH2, AHSA1, CAV1, SAT1, CDK7, BRCA2, ATM, AOC3, CXCL2, EVI5, NEDD8, PPARG, CCNA1, NFKB1, EP400, ROBO3, LAMB2, STAM2, SRRM2, LMNB1, ADA, ATP5MG, HMGB1, DHX16, SOX2, ERBB4, EIF3D, FHL2, NRF1, NEK2, MAVS, KAT2B, EPHA5, MOCOS, ROCK1, UBE2T, ACTB, WASL, CSF1R, FGR, ARF1, SMC1A, CASP7, UBA3, ZMAT2, LIMS1, XPO1, ACTN2, RBL2, LBR, SMAD5, DAB1, FOXO1, CWC15, AKT2, NUP50, LPAR1, EGLN1, HSPB2, GREB1, EDN1, CBLC, PIN1, ATP5F1E, LIN52, IRF2, PARVA, GNA14, CENPE, AP2A2, IL2RG, RHOU, JUN, PDS5A, EIF3H, LRRC7, NEK7, COX5A, HSPB3, AAAS, MET, IL1R1, GRM1, GP1BA, MCM7, PIM1, DMAP1, DVL1, TIMP1, PEBP1, E2F4, NEK6, DEK, CFDP1, HAX1, TFPT, RTN3, APOH, TIMP3, PTPRA, PRTN3, UNC5B, EPS8, STMN1, NANOG, CLCN6, CDC26, CSK, IP6K2, KIF23, COTL1, IDH3G, AMPH, CAPZB, EIF3G, DPCD, EFNB3, FBXW7, RASA1, BRCA1, CARM1, GRM2, ABL1, RBM22, EPHB4, S1PR3, RRAS, EPAS1, KAT5, HIF3A, PCGF5, RALA, GALM, CDK5, ASZ1, ADH4, BAG3, PREP, EIF3A, GRIA1, UBB, LBP, BUD31, EPHA7, RRAGA, RRAGB, ASNS, WIPF3, CCNH, GRIA2, MAX, FXR1, HDAC1, MYOF, FYN, STAG1, ORC5, DAPK1, VEGFB, CWC22, CETN2, GPER1, TENT4A, RSF1, COX5B, DLG1, SDHB, HIF1A, UHRF1, NINL, SDHA, CEBPD, GGA3, NUP85, TTC1, AKT3, WASF2, FANCA, MLKL, INO80, HGS, HDAC7, STAT4, STAT3, NHP2, KLF6, LMO4, HSBP1, EP300, MLC1, DCTN6, EPHA2, FOXO6, CASP6, NCOA3, MUC1, H2BC12L

Column: Table_2.XLSX-Entorhinal_Cortex-gene_symbol
Caption: and temporal cortex data. The article’s primary material relied heavily on frontal cortical data. **Supplementary Tables 2**  Click here for additional data file
Genes (1673): NRSN1, HIP1R, ADCK2, IL6, ATP2C2, NBPF1, ARL9, DNAJC22, MESP1, TUBGCP6, FES, DOCK1, SURF2, ZC4H2, MCAT, TRIL, PSMB7, CCL5, MED13L, MYBPC1, MYT1L, ALYREF, CEBPB, DCAF6, ITPRIPL2, CD44, PARP4, TIMM13, HDHD3, RAB3GAP1, RGS7BP, PTPRZ1, HAUS2, CD109, MAP4K4, FXYD7, PRMT7, SLC17A6, LAMTOR2, SH3GLB1, AP1G2, GRIA4, ADAM11, RWDD2B, MID1IP1, RPL22, ASAH2B, INPP5J, MAGED2, MRPS23, EFCC1, CXCR4, ARHGDIA, AHNAK, BOC, IFI6, PIGT, TOB1, ZBTB48, POGLUT3, ZNF536, KIR2DL5A, LPAR1, CACNA1H, EPHA7, TUSC3, ADD3, ASB14, LMO3, MLIP, SYNM, SLC18B1, SF3A2, PNPT1, HES4, TAF1C, PTPRR, FBXL14, TXNIP, INPP4A, TMEM169, P2RY14, MAZ, HTR2A, SERTM1, TCTN1, TGFBR3, GRM5, VPS28, HNRNPDL, SNRPA, SLC39A3, CIMAP1D, TMEM170A, LYN, SFRP1, KCNB2, WDR59, ADGRB2, PRKX, DNTTIP1, SMARCC1, RBFOX1, LIN7A, RPS6KL1, TSPAN6, TMEM121B, RNF213, KCNA3, STON1, ARL6, CPNE6, KHNYN, UQCRC2, YPEL2, SRD5A1, ARC, CPM, KCNG3, EPAS1, HSPA2, TMT1A, CLCA4, ATP2B3, DACH2, HBQ1, DLGAP3, SAMD4A, LRP4, MRTO4, SHISA2, ATP11C, ATCAY, ART1, CCDC24, RAB27B, ANKRD40, CASP1, TFCP2L1, EHMT2, CLEC2L, ANKRD34A, GFAP, CARD8, PACS1, DNAJC7, IL20, OLFM4, GYPA, SLAIN1, PSG4, PSD2, DDX21, SRSF3, THBS2, SLC34A3, COBLL1, TRIM17, RPL34, CCL2, NMRAL1, MMP28, DDIT4L, RWDD3, NDRG2, UBXN7, UBE2T, CEBPD, MCAM, ORAI3, VCAN, MT1G, RHOT2, EPS8, RPS3, TNFRSF21, QDPR, ST6GAL2, GPM6B, MT1F, ZNF408, MAP3K7, TELO2, PMAIP1, MRPS34, TMEM123, ATP5F1B, C12orf43, AARS2, CPXM2, TMEM204, CACNA1E, ZMYND10, UBE2S, FGF1, PCSK2, IL17RD, AHCYL1, SYNGR3, ABCG4, SMPD2, PIN1, LAMP2, ST6GAL1, DLEC1, NRXN3, MYRF, PEX6, SLC40A1, EPHA3, PNMA1, CCDC160, G6PC3, ZC3H3, DUSP2, LIN37, CLPP, PAIP2, ADCK5, GNG4, TNPO2, IER2, ARVCF, NRSN2, COPS4, IGDCC4, MTSS1, CACNA1G, GABARAPL1, TRPM4, IL6ST, RIMKLA, ZCCHC24, CSF2RB, MS4A7, FGFR3, KIAA1755, MECR, KCNE4, PAIP2B, XAB2, TMPRSS5, GALNT15, RPL9, MAPKAPK2, SGPP2, HDAC7, SMAP2, SECISBP2L, COL26A1, DKK2, GPAA1, PPIB, MTFMT, B4GALT7, RASL12, ACLY, KHDC4, ANKRD39, TINCR, ITPKA, AQP11, HSPB6, NDUFB7, OBSL1, CALHM2, TTYH2, SEH1L, DPCD, RUVBL1, NOTCH2, ANKFY1, PGP, ATPAF1, NPTX2, CTCF, CHMP6, B3GALNT1, CEP350, LRRC4, PHYHD1, NUDT2, GSTT2, KDM4C, ARPC4, OLFM3, TUBB4A, MBP, CYP2C8, RBP4, TNFRSF25, RTN4R, THEM6, TIMM17A, APLNR, MCOLN1, DEPDC7, CX3CL1, SLF2, FXYD6, KCNIP4, UBL7, ERI3, RSPH14, OR4D2, MATK, DDB2, UBE2N, EXOC3, SPARC, PIP5K1C, MT1HL1, KDM6A, STON2, FCAR, GPI, PPP2R2D, LRRC69, SLC39A10, RAMP3, DHDH, MGARP, PAFAH1B3, TXNDC9, CEP76, SLC45A3, STK40, CYP39A1, CD320, TMEM70, KLF2, WASF2, WDR46, PLPP7, ATP1A2, NEK7, EDC3, HOMER3, SNX17, IGLON5, CHD1, YIPF3, ATP13A2, PINLYP, SIL1, RGS16, ADM5, DNAJA4, MXI1, NPRL2, STK3, MAP3K5, PIM3, ZNF827, ERBIN, LTBP1, ALDH9A1, TP53RK, RIN2, PRSS2, DNLZ, NOBOX, OSBPL11, IGFBP3, ZFP91, RGS4, KCNA4, PARD3, IRF2BPL, ELAVL3, NAA38, MON2, CLEC4G, LTB4R, GABRG2, EXOC5, ASCC2, RASL10A, CERS2, BAIAP3, CDKN2D, DOCK11, ZNF653, SEZ6L2, CHCHD10, RAB3C, BCKDHA, DENND2D, MAST3, TSSC4, PPP4R3C, TUBB3, KLK7, SPATA7, PACSIN1, MED16, PPP3CA, IGFBPL1, FSD1, KRT2, RTN4RL1, ADAMTS1, DAAM2, TTC31, RAB13, OLIG1, SLC22A17, NPB, RBFOX3, NTSR2, DDA1, NPTXR, KLC1, ATP6V0B, RALGAPA1, MICAL2, WARS1, CA2, SLC9A2, FAT1, ARHGDIG, ARHGAP35, MTURN, OXLD1, CAMK1, OR12D3, TP53INP1, CCK, ZBTB43, DSCAML1, BMP15, GSS, NRXN2, TRAPPC5, SNAP23, HEG1, CRY1, DOCK8, PTPN20, STXBP1, SERPINF1, CPOX, UEVLD, FIBIN, ASAH1, PCDHGA3, TPD52, AP4S1, VGF, SLC1A1, TOR2A, PRR7, ERMN, TES, ENTREP1, COLEC12, SLC38A2, ANO6, PODXL2, SLC35F3, ALDOA, FHL5, UQCRB, ELOVL7, USP1, ADGRB1, HSPBP1, ARRDC1, PPP2R1B, FSTL4, MLC1, ACOT7, NECAB2, ARPP19, NPC1, FAM107B, YWHAH, SLC39A12, TMTC3, GPR22, KCTD12, P2RX5, NECAB3, ACTR3B, HSPB8, TNC, TRIM46, CCDC9B, TGM2, NPM1, LRRC52, CYP46A1, KRCC1, MYO16, SLC25A47, SLC17A7, METTL26, MRPL55, A2ML1, MT1E, TYRO3, IL13RA1, TF, NECAB1, OR10D3, MRPL4, TKFC, TRIM22, GFER, EDF1, C1orf216, FNBP1, TMCC3, ESYT1, FGF12, DDIT4, CAMK2A, TZMP1, RHOQ, KIF5B, ZNF584, BBLN, CENPW, SF3B2, MEDAG, PMP2, SRPX, DLGAP1, FAM204A, BAG3, BRD10, RUVBL2, NKIRAS1, PTPN3, CCR1, SLC35F4, PTTG1IP, MBD4, ABCF2, SCD5, MT2A, KIF21B, SH3GLB2, NRL, PNISR, CSNK1D, KCNK4, NAA25, ARHGEF10, CHRM1, AMPH, ID4, RNF181, LRFN3, NAIP, YARS2, MMP14, LHFPL2, RSU1, NAP1L5, PCGF5, MCHR2, CDYL2, GLTP, SOHLH2, ARHGAP45, ZNF579, EEF1D, ATP13A1, MFHAS1, ERICH3, PPP3R1, FUT2, ELAVL1, LTBP4, SKAP2, EXOSC4, BPIFA1, SCN9A, CAP2, EFCAB13, NQO2, SLC12A7, PRRC1, DHPS, RTBDN, DGAT1, MSN, ZNF574, GBP3, VCAM1, FAM107A, NCAM1, YJEFN3, DZIP3, GLT1D1, TMEM266, VAMP3, S100PBP, VPS13C, ZBTB18, FBXW5, ZMYND11, ITGAV, BCAS3, RPH3A, YJU2, PLEKHF1, ANKDD1A, U2AF1L4, IRF2BP2, SLC7A11, ISG15, GMPR, SMC5, PRUNE2, PFKM, SDHB, CAPN3, ENPP2, NDOR1, SHISA9, EHMT1, RGS6, CHAF1B, LACTB, B9D2, EFHD1, CLVS1, CBFB, ITGB4, BLID, PCSK5, CXCL16, LEF1, TMEM38A, SAMM50, C1QTNF2, GLIS3, ARRDC4, TUSC2, RNF212B, SRRM1, FOXP4, COG1, ST18, LRRTM1, IL6R, ANP32B, ANKRD6, SLC39A11, DOC2A, ZWILCH, ADIPOR2, LRRK1, FBXL15, KCTD13, FAM185A, DLGAP4, TFAP2C, DORIP1, CCKBR, ST8SIA3, CIMIP5, VAV3, HADHA, RASGRP3, SLC39A2, TRIP13, CDH12, GNG13, SGK1, SLC14A1, SNX6, ZBTB34, ZNF503, ID3, ARRDC2, LUC7L3, PSMF1, GPR3, CPLX2, PWWP2B, INA, LCE1E, KYNU, TJAP1, PI4KA, ATP6V1E1, CBLN4, GLS, ZBTB20, BAZ2B, CITED1, SLC2A6, RITA1, DDX41, MED7, PCDHGA4, CHST6, PLD3, BAIAP2, CHD7, SLC35F2, COPG2, SELENOO, PIP4K2A, SLC1A6, KHDC1, PEAR1, PROC, LAMP5, ISL1, LXN, VSTM2A, SCCPDH, NPAP1, POM121L12, CYP4X1, CPEB4, ITPR3, SLC1A4, LRFN4, DENND5A, UBXN2A, TMEM205, CCDC152, ZBTB41, RB1, ZNF432, GABRA3, TSC22D2, GPR160, FCRLB, CAPRIN2, NDFIP2, SST, CPNE3, TTC14, CHCHD6, FAM241B, TMEM59L, GOLGA2, ZC3H14, SSTR4, FSTL1, DGKG, F3, CYC1, G6PD, SEPTIN8, PSG2, DHCR7, FOSB, SMYD5, IRS2, DCAF15, CFL2, GABRA1, ABLIM2, UCN2, MON1A, RGR, ARHGEF7, C1orf87, CABP1, OPALIN, STMN2, CDK7, PRR5, HS6ST3, TMEM53, ADD2, IGSF21, RAPGEFL1, RREB1, CA10, TUBG1, BRAP, IL17D, SYN2, RYBP, SEPTIN10, ATP6V1G2, POU3F2, SLC35B1, FGD4, PIGH, DNPH1, ACTL6B, TBC1D17, PTMA, ALOX12B, MAP4K5, UBTD2, MGRN1, ENDOG, KLF8, FAM89B, ACSL1, PLSCR4, LDOC1, SLC75A1, FRYL, BCKDK, KMT5B, KRT77, SCAF11, NAV2, ANXA6, EFNA1, AGO3, ATP5MC1, QTGAL, TNFAIP3, RDH12, ZNF77, BNC2, HNRNPL, EVPLL, CRB2, FAM167A, RHEB, MCM7, TTC9B, LPGAT1, CCP110, NDRG1, DHRS11, OCIAD1, SCARB2, EMX2, BPTF, TOLLIP, CAPS, LARGE1, BAD, KPNB1, BMP7, NUP93, SLA, NPNT, GML, TMT1B, CFAP410, ZNF423, GEM, CREB5, RSPO2, PCYOX1L, ORC5, EGFR, EFNB3, KANK1, SIRT1, CELF4, SLC27A4, GALNTL5, PPP2CB, NFKBIZ, AKT3, SPTBN2, KCNK12, FRRS1L, SDC4, LRRC73, CAPN2, DNM1, TCP11L1, KIAA0408, C14orf119, TMC6, SLC30A1, MAP1S, CREB3L2, CITED2, DMAP1, SERPINE2, NPDC1, SOBP, CSMD1, GPER1, REEP6, SCN3B, SPHK2, FMNL2, CDK5, SLC30A3, KCNH3, AEBP1, KCTD4, PCDHAC2, TUBA4A, RHOU, MRPL9, MINDY1, ZNF668, SYT3, DCTN3, RASD2, HSD17B7, OXR1, TPX2, GOLT1A, KCNJ2, ZSWIM6, TAF11, PREP, ANLN, CCDC28B, CACNG2, SLC10A3, PPP1R13L, CREBBP, TAC1, AKAP10, HTATSF1, ZSCAN1, UTP4, MET, CENPT, PAQR6, PARP9, CASP14, ALAS1, CORO1A, MRPS15, GATB, NRGN, ANXA5, SLC47A2, LYPD8, CYP4F3, CALM1, REEP2, TRAPPC1, PPM1J, TASOR2, VILL, STARD7, FKBP1B, LANCL2, EFTUD2, LRATD2, SERPINI2, UQCRC1, IDS, TNFAIP8, SETD2, GRAMD1C, TSC2, ALDH6A1, GDAP1L1, LTC4S, CA14, SYMPK, NOL12, HIPK2, LRFN2, ITGA8, ATP8B1, GPR20, ACTR3C, AK3, SNX32, KLHL35, FAM174B, TNS3, ZNF124, SLC26A2, PACC1, NRCAM, ZHX1, NAPA, TRIM58, SLC66A1, COL24A1, EMC9, PTMS, RPS23, NAGPA, CBLN1, VASH1, BRD3OS, RIIAD1, SDR16C5, SRRM2, WIF1, GCAT, BCOR, TWF1, VPS16, NSG2, PRKCD, STX1B, PYCR3, TNFRSF1A, M6PR, PEX7, TRIP10, CACNA1B, QPCT, SERPINA3, CCN1, TESK1, MRPS18C, SLC31A2, DTX3L, TMEM161A, NANOG, TIMM44, IL17RB, PXN, FMO2, C1QTNF4, ARSK, TARBP1, MSANTD1, ZNF385B, SELENOP, NEO1, FAHD1, CDC34, CCDC80, SLC10A4, FBXO16, CLK1, SLC2A13, ANKRD9, CACNB1, ACTN2, AP1S1, CA11, IQCK, ABHD8, EGR4, NRG4, UGT8, ANXA1, MAST1, PEX19, KDM2A, MOBP, RBM28, GOT1, FIG4, EPB41L3, GLRB, TNFAIP6, ABHD17A, CORO2B, BCL6, TRIM38, DOLK, CSRP1, PYGB, RPAP2, DYDC2, KCNH1, STK11IP, DCPS, PRKCSH, SAXO6, TBC1D19, FAM163A, ADAMTS3, ADAM10, NDUFB4, KIR3DS1, KAT2B, NWD2, NUP42, PGGT1B, TIMM29, SNX31, BDKRB1, PIERCE2, PARP14, CACNG3, SLCO4A1, ITM2A, NFKBIA, LDB2, GRAMD2B, WDR45B, MAP7D1, PPL, GAB2, KCNJ9, KIF13B, SLC25A13, MIF, WNT5B, LY6H, DLL1, RNF150, EPHX1, LDLRAD3, PXDC1, STRADA, HK2, FSCN3, ZDHHC20, XPO1, C1QTNF3, RASSF2, ERFE, TMEM141, PPP2R2C, PAQR8, SUSD1, EZR, MRPL12, C2orf80, TRIM59, ZNF395, ARL6IP6, HCFC1R1, PSMC4, CDH20, SPHKAP, SPATC1L, RRAGB, ELOVL4, VAV1, ZNF189, GABRA5, LRRC32, CTXN1, SGIP1, NET1, HPCAL1, OR1F1, IDH3G, TIPARP, COPE, COL4A5, AP2M1, DIAPH3, KIAA1958, CPLX1, RHBDL1, GRPEL1, TAP1, ATOH7, COMMD9, ARHGAP32, WSB1, CRYAB, ACTR1A, SKI, RAB31, FKRP, AGAP4, BYSL, STAR, SOX15, SHMT2, CEP104, ZFP69B, CXADR, GPIHBP1, MEA1, NEXN, DENND5B, ZNF217, BMAL2, CCT7, ZNF280B, POR, TMEM200A, CGREF1, MAD1L1, RIT2, PALD1, LPAR4, SOX9, BHLHE41, GBP1, SYNPO2, ECSIT, PRR3, DCBLD1, SCO2, PTGES2, MIEN1, ZNRD2, GNA11, CRIP2, ATRNL1, DHRS7B, ATP5F1C, POLR2L, DDR2, DAGLA, GJA1, CCDC163, CD99, SSTR1, PTP4A2, ZNF483, TBCC, MAGI2, ZGPAT, RAB1A, RANBP3, LNX1, SCARF2, SLC9A7, RIPOR1, CNFN, OR2H1, KIF17, GIMAP7, ECH1, DDX3X, IRF1, HACD2, PIERCE1, LPL, ZNF397, CRB1, FBXO32, HACD1, ZNF382, NAV3, CCT5, RGS7, RHOBTB3, STAT5B, TMTC2, FA2H, CAPNS1, USP47, ZNRF3, BCL2A1, SLC22A5, RTL8C, KYAT3, SEC14L1, PRRG1, TPBGL, CAMKK2, BLVRB, TRAPPC10, SLC27A2, TEDC2, RAB3B, DOCK3, SMIM24, PRIMA1, ZDHHC12, TAFA2, FOXO6, SHF, DNPEP, LRRC75A, GPS2, ATP6V0C, GNG3, PDGFRB, PPEF1, MPND, SFRP2, KIZ, LIX1, PDK2, SLC44A1, KLHDC3, TPD52L1, ELF2, PON2, ELF1, TJP2, ST8SIA5, TMEM174, IMPDH2, SNX10, MAL2, HDDC3, TRIM65, GPSM2, PCSK1N, INAFM1, SLC16A9, IFI16, ADH1B, USP34, FABP3, STMN3, PTPRN, PTAR1, PFKFB3, CGN, APOLD1, OPRK1, BNIP2, SNRNP25, GRP, CHD4, RASGEF1C, RAPGEF5, PTCHD1, DENND11, OR5P2, NEGR1, FAM111A, LSM7, KLF13, ALKBH6, TBC1D21, SIGLEC7, ATF6, CCNG1, UNC45A, KDM5A, MYOF, APBA1, SLIRP, BTG4, CTDSP2, CFD, NINL, CLEC7A, LSM4, CSGALNACT1, BEST1, BCAS1, HTT, QRICH2, NDUFS7, ERCC4, WWTR1, LRPAP1, TAFA1, LIMK2, ATF2, PCYT2, NEUROD6, PLIN3, HSPB3, TMEM37, PLXDC2, NBL1, RPS12, CP, CALR, LDLRAP1, PEX13, TASP1, YWHAZ, LAMB1, PLAAT4, CLPB, NASP, RTP4, TMEM69, KCNF1, PAN3, MAN2A1, OPN3, SH3GL1, F12, RTN2, CDK2AP1, EBF1, NOC4L, PLBD1, ST3GAL2, EVI5L, GNG2, CEL, CHST14, CUEDC2, FLYWCH1, OAS2, H2AC6, GRIN1, GADD45B, BSN, PDGFRA, COL1A1, FAAH, TCF12, SNCB, SHTN1, TSC22D4, STAT5A, ROBO2, MT-ND6, CPT1A, IP6K3, PLIN1, ZFP36, PURA, KDELR1, TM7SF2, PPME1, ITPR2, GAMT, AFF1, PSMD8, MT1M, CKAP5, SCRN1, PLXNA1, RPS27A, MT1X, ANKRD36, DISC1, CCDC157, HUS1, HMGCR, MRPL37, ZFP36L1, SUPT20H, PPDPF, EEF1A2, TUBB4B, RIPOR3, WDR24, NEK2, IRX3, PPP1CA, MRPS11, SUN2, OTUD7A, ZNF416, DEAF1, POMC, AMPD2, DTNB, PCSK1, PRKAR1B, MLLT11, MAL, REEP3, ZNF865, TULP3, PRXL2B, SLC2A5, TPI1, RPL39L, NTMT1, CAMK1G, GARIN5A, SOSTDC1, TCN1, NBEAL1, LRIG1, CLMN, ZHX2, UTY, GPR19, ZNF621, SYT7, LPIN2, BAZ1A, TJP1, NACC2, CAMK2D, GABRA4, SEPTIN1, ADGRL4, GNA12, ANKIB1, SIDT1, RUSF1, OGFRL1, SLC25A46, C11orf97, S100A10, YBX3, CDC42EP5, ZDHHC4, LDHD, RPGRIP1L, C3orf80, FGFR2, USP11, CREG2, CDC37, MAPRE3, ILDR2, MSRB3, TP53INP2, B9D1, KIFAP3, WDR18, SLC4A3, TEX26, ALKAL2, TNNT1, MIDN, SPEF2, GNB2, ARHGEF9, COL1A2, HLA-DRA, MT1H, EPHB6, GET3, CAV2, SUPT4H1, NTPCR, ITPRID2, MKRN3, PAQR9, ACTRT3, PCDHB13, ADORA3, YAP1, CLIP3, PKM, SLC25A23, THOC6, NDE1, GHITM, KLHL23, ZNF554, PCYT1B, SLC39A4, ZBTB16, MXRA8, NHLRC2, DNAJB6, STYK1, SMG7, CALB1, LDHA, SPATA2L, ACSS1, CEACAM21, SLC32A1, VWF, MOB3C, DYNC1LI2, GFRA2, ZNF485, LOC728743, TPGS1, ZNF57, HNRNPU, GULP1, DVL3, BEX5, RHCG, ZBTB42, OR10H1, HPCA, RHBDF1, PREX1, KRT7, TERT, JPT1, GLI2, MARCHF3, COG7, COL21A1, IPO7, TMEM125, GTF2F1, GPC1, SH3BGRL3, NR0B2, GUCA1A, CNGB1, CERS4, L1CAM, PLEKHH1, CPT1C, PNMA8B, DDN, CD84, PRKCG, CPTP, SEC11A, CTSD, PAM, CD9, GNAL, ARK2C, NCAPH2, TOP6BL, DOK5, ZEB2, RAP1GDS1, WDR72, RSPH9, RPTOR, GFUS, SVOP, RPL37A, IL4R, SLC25A32, PAPLN, GPR88, ENPP5, MPV17, LY6E, CHAD, CFAP126, FADS2, OR7D2, SEPTIN6, DBI, ATP6V0D1, LMTK2, VSIG10L, DST, ATOX1, CDK2, OLFM1, CNST, AMOTL2, TMEM151A, EIF3G, ACHE, ZNF593, DLK2, SAMD14, TRAF7, ANGPTL4, RRP7A, CWC27, CALY, SLC67A1, DBNDD1, RPS6, CEMIP2, CLU, BTBD2, LBR, SOX4, TAMALIN, ARMCX5, GPAM, C11orf87, S1PR3, KRT82, TESK2, GOLGA8N, KMT2E, MARCHF8, TYRP1, ZIC1, FAM181A, CHGB, CFAP119, ICAM5, PIRT, GAP43, HLA-C, ATP6V1A, FRMD4B, STARD9, HAS1, PTBP1, DCTPP1, MAP3K12, SNTB1, DNAJC3, HCN2, SDHAF4, ITPRIP, PLP1, SYN3, RAB3A, FERMT3, CADPS, CLDN19, FOXN3, MAEL

Column: Table_9.xlsx-Sheet1-Supplementary_Material_Table_9
Caption: the genes identified in the present study, were subjected to the verification of qRT-PCR (**Supplementary Table 9**)  Click here for additional data file
Genes (13): NOS2, NQO1, HMGB1, BCL6, FOXO1, CXCL16, RORA, NOTCH3, NGF, KEAP1, DYRK1A, GAPDH, STAT3

Column: Table_1.XLSX-swiss-String-THRB
Caption: PPI network, 2400 proteins interacting with the drug targets were discovered and named QGs (**Supplementary Table 1**)  Click here for additional data file
Genes (33): PTK2, AVPR2, CXCR1, MMP2, ABCD2, NOX4, MET, MMP9, CYP21A2, IGF1R, MMP3, NEK2, XDH, AXL, CDK1, MMP13, NEK6, GPR35, PIM1, PLK1, AKT1, DAPK1, FLT3, ABCG2, AURKB, GSK3B, EGFR, THRB, SRC, ALK, PYGL, PKN1, BACE1

Column: Table_1.XLSX-swiss-String-CSK21
Caption: PPI network, 2400 proteins interacting with the drug targets were discovered and named QGs (**Supplementary Table 1**)  Click here for additional data file
Genes (1016): BLNK, NSUN2, HGS, MMP14, CDCA5, CCL11, WASL, EDIL3, PYGM, WIPF3, PKN2, CBL, NUP54, BRPF3, CDK14, MTG1, AQP2, HPRT1, FCGR1A, NR4A1, KLHL9, RORC, NUF2, GNAI3, RRAGC, AOC2, DCK, GRIA2, TOMT, VWF, EPHA3, CEP55, WAS, AP2A1, TPMT, AMER1, IKBKG, LAMC3, AURKC, KPNB1, NR3C1, ROBO3, TOP2A, EFNB1, MKRN1, CD151, GHR, SDC3, PTGDS, AKAP1, PAFAH1B1, DVL1, MOCOS, EPHA5, JAK3, LCP2, CUL3, CSK, IL2, ACTB, RXRB, FRS2, XPO1, PCLAF, P2RY2, AP3B1, ROCK1, IL23R, COMT, GNB5, NUP35, NOXA1, TP73, KIF15, RALA, PAK1, UHRF1, INS, ABCD2, LPAR2, BLK, SRF, HSF1, ERBB2, PKD1, EFNB2, SMAD3, ELMO1, DDX21, IL3RA, CXCR4, NUP98, IL5RA, MAPT, RAB4A, TEK, TGFA, SLBP, BUB3, IL2RG, KLK2, MUC1, CDKN3, KIT, CDC26, CASP6, TIMP2, MMP10, NTRK1, GRB14, TLR4, STAT4, CHEK2, FBXO5, MT-CO2, AKAP9, TBP, WASF2, SOCS3, H2AJ, ERBIN, SNAI1, EP300, AGAP2, FGFR1, QDPR, TRAF6, AP2A2, NCF4, SIRPA, KSR1, ACTN1, SLC25A6, DHFR, MDM2, FARP2, LAMC2, BCL6, FGFR3, KHSRP, STAG1, GPX6, CCNA1, DMD, PLK1, FEN1, SPDYA, AXIN2, TPR, MYLK, GALM, APOA1, NET1, ASAP1, TNS2, CCNT2, EXO1, PLCG1, PTPRB, HMMR, ALDH2, BRCA1, CDC20, EPS8, HDAC1, JUN, CHEK1, EGF, RECK, ZFYVE28, PROC, FES, LIN9, TCHP, DKC1, PCGF5, AOC3, PTPRA, GNAI2, RHOA, UBE2I, OPTN, UTRN, DISC1, GRM1, IL12B, UNC5C, NEK2, UBB, CDCP1, TAF1B, S1PR3, FGFR2, PIAS3, CXCR2, ERBB3, SULT1E1, SKP2, CDK7, CDK1, IL1R1, GTSE1, CASP3, MYT1, ITK, MYB, FOXO1, MLST8, CXCL2, NOS3, CDK9, PALS1, DEK, CXCL8, MCL1, FGR, PPP1CA, AHR, IGLL5, TIAM1, PPARA, DCN, ANAPC15, PIN1, CXCL12, NUP85, DOCK1, MAP1B, GGA3, VEGFD, IL17F, RAB1A, TPH2, RASA1, SUFU, BECN1, EPHB6, MASTL, PPBP, CCNB1, CKS1B, NRG1, CDC27, PDK2, HCK, NOS1, NUMB, SPOCK3, CAV2, KIF14, PCNA, PTPN2, CCM2, TSHR, PON1, NEO1, CD3G, GRIA4, NDC80, GNAO1, RRAGB, DAB2, DOK1, FOXO6, IL23A, EPN2, RAB1B, ELN, IL4, RAD21, NAT8, CD81, BMX, BTK, PARVA, BAG3, TAF1C, LMNB1, RPTOR, IL3, RRAS, SEPTIN1, SNX1, VAV2, CCNE2, NUP37, AHSG, IL13, TFF2, TYK2, DDX24, NEDD4, TCL1B, PRC1, GLI2, MUC20, SSRP1, MAPK1, MCM5, RAC2, HSPB8, RAF1, CSF1R, IGF1R, GRB7, CDK8, CARM1, EPHA4, CTRB1, ARF6, CD44, A1BG, CBR1, WAPL, CASP7, LAMB3, SPI1, DCXR, STMN1, MCM3, MTCP1, GPNMB, MMP2, ARRB1, USO1, NRG4, TRPV6, TEP1, SUMO2, SGMS1, SEC13, RCC2, TP53, BTRC, GNAZ, PPM1F, KIF4A, JAK2, TSC2, AKT3, TCL1A, NCOR2, KNL1, DOK6, RPA1, TACC1, PTK6, CCNH, IL10, RFC3, EVI5, PLCG2, STAT3, TIMP4, APC, CD19, PAK2, AGRN, PROS1, NPM1, ANAPC16, EPHA6, SCRIB, VEGFB, DHDH, PGM1, SDC2, SMAD4, CSF2RB, PDS5A, HNMT, CDC23, CCND2, LIN54, SMO, TIMP1, PDGFC, IRF4, POLR2L, PHKG2, WIPF1, DLG4, JAK1, AFP, NINL, VCAM1, LAMA1, CD2AP, F13A1, ESCO2, IRS4, CD40LG, MGA, NUP62, FYN, ILK, EPS15, FOXO3, HBEGF, MMP9, ZAP70, GAB1, EGFR, SP1, AGK, EPHA1, SIN3A, TAF1A, NUP58, NEK9, ARF1, SAA1, ZYX, RAC1, WEE1, PAK5, TPH1, ADH6, BUB1, NRIP1, LBR, LAMA5, EPHA7, PPP1R12A, QKI, TUB, CXCL5, PLAT, SRC, LYN, CBLB, IGFBP3, SLC12A7, HIF1A, POLR1C, CLIC5, SULT2A1, TPM3, CD247, BRPF1, NRG2, ENPP3, IFNG, PLA2R1, EFNA1, SPC25, CAV3, FHL2, MCM7, CDIPT, PRKDC, CXCL6, BCAR1, LBP, CDK4, SGO1, SOS1, HSPB1, STS, GREM1, EREG, PLS1, LPAR3, AKT1, SMC4, GP1BA, ARNT, VLDLR, SKA3, TLR3, ORC5, SULT2B1, LAMA2, MEF2C, SHC1, PPP1R12B, PYGB, ESR1, LCN2, RPS4X, CDT1, HGF, INSR, ANLN, RAP1A, CENPA, AXL, NUP50, LIMS1, CDC6, BCCIP, CCNT1, BAZ1B, FOXM1, RORA, CCNY, RUNX2, RRAGA, KIF2C, PHF8, CFTR, NCAM1, FZD5, UBE2C, APOH, CCNA2, PEBP1, ABL1, H2BC12L, PDE3B, CD80, GP9, RYBP, AURKA, TIMP3, ITPR1, ESPL1, VAV1, HJURP, CREB1, SDC4, FKBP5, GGA2, NDC1, MUC4, LAMC1, RACK1, TFF1, IL17A, MET, DVL2, CKS2, NOS2, STAT1, GDNF, SHC2, NRG3, PKN3, MMP1, RAPSN, RFC4, IKBKB, TAF1, CSF2, MEF2A, NID1, RHEB, PTK2, NTRK2, KIF22, FZR1, GP1BB, EZH2, NOLC1, MECP2, NUSAP1, MEAF6, RRM1, IRS1, AGTRAP, PPP1R3A, BAD, BUB1B, AGTR2, RHOB, HPGDS, SHC4, HDAC9, AFAP1, AKT2, KAT6A, HAGH, NTF3, FOXA2, RB1, CD86, TSC1, NUDC, EPHA2, MCM4, SACM1L, H2AZ1, INSRR, CDC45, UNC5B, PML, TGFB1, GPX3, PDGFB, RGS1, LPIN1, GAB2, GNAS, LMNA, GNA14, TNK2, TERT, TNS3, GNA11, PKN1, RPA2, BTC, BDNF, EDNRA, EFNA5, DLG1, CDC16, TPT1, TRIB3, CDC42, DLG3, ROCK2, PRR5, NGEF, FRAT1, SPAG5, WEE2, NCF1, TLR2, MCM6, SERPINE1, ING5, CCR3, MTOR, FOS, AGO2, NRP1, NUP43, ABCG2, DAG1, CD82, GNA15, RXRG, ARF4, BATF, EPGN, IGF1, ACTN4, KIFAP3, MYOD1, SAT1, GPC1, GSK3B, STRN, SLX4, EPHB3, UBC, RIPK3, MYOF, IL18, CD28, RALB, NPHS1, BAG1, RRAGD, MPRIP, PIK3R2, SF3B1, AAAS, RTN4, DUT, BARD1, SGK1, SKA1, CRKL, TF, LRRC7, WDFY2, TLN1, GRHPR, KIF2A, CCNB3, SOCS2, LRP1, CEBPD, CILP, POLR1E, RET, CEBPA, TFF3, CBY1, FBXW11, RBP2, PTPRJ, KIF11, CD47, ANAPC5, LAMA4, LIF, PROCR, WNT1, NT5C3A, TRAK1, CDK6, GPX5, GSK3A, HDAC5, SIAH1, AMBP, PPP1CB, S1PR1, PDS5B, PPP2R1A, LASP1, CASP9, AGL, GP6, MAVS, DLG2, GGA1, CSNK2B, KIF23, CBLC, AP2M1, CENPF, CDC37, RBL2, DAPP1, FPR1, CCNE1, SUMO1, PAK4, AXIN1, POLR1F, NCF2, BRD7, SMC1A, GYS1, IL2RB, IL1B, SAT2, CBLL1, TACC3, AURKB, MMP16, VEGFA, EPHB2, THEM4, MCAM, CD79A, NANOG, SMC3, SULT1A2, WIPF2, MGLL, TROAP, GPX7, GPER1, PGF, FOXO4, ASF1B, POLR1D, GLI3, RAB4B, E2F4, KITLG, SPC24, RXRA, AKAP5, NFKBIA, NCOA3, ADH1B, RBL1, SYNJ1, LIN37, NGF, PLCB1, NEDD9, IGF2, SHC3, NEU2, H2AZ2, BRCA2, CRYL1, AGGF1, XIAP, GIPC1, PRTN3, PTS, NCK1, FRAT2, GYS2, PTEN, INMT, OCM, GRB10, MLC1, ASPM, CDK5, RELN, SHB, MAPK8IP3, H1-0, ZEB1, GIT2, SPTA1, BCR, GNAQ, RAC3, KLKB1, DAB1, PHF20, SOS2, PTN, VSX2, SOX2, RTN3, CDK2, VEGFC, PRSS2, MUSK, RAB8A, MYO6, LCK, PI4KA, THRB, IL5, SPTBN1, PGM2, ZWINT, FBXO43, GFRA1, PTTG1, FLT3, SND1, THBS2, SHH, GIT1, TRPV4, WNT3A, HDAC2, E2F5, TTK, PLAUR, CENPU, FDX1, PNMT, LEF1, FXR1, ABI1, ASMT, ENPP1, AANAT, EPHB1, DVL3, LPIN3, IGF2R, TPX2, LTC4S, EPHB4, NEK7, PECAM1, HNRNPK, WNT2, TPO, STAM2, CDCA3, EPAS1, OGT, TFDP1, NUP42, LRP5, FURIN, GP5, ADRB2, HIF3A, EPOR, KIZ, MYC, GRIA3, LAMB2, VAV3, PBK, NNMT, BRD1, H2AX, CD79B, F13B, CRIPTO, INPPL1, CLCN6, GNAI1, DOCK2, CCL4, GRM5, STAG2, MAPK8IP1, CLSPN, LIN52, LPAR1, ESR2, ANAPC10, ICOS, ACTN3, GRIA1, MIS12, KIFC1, PTPA, DDC, IRS2, MEFV, ADH4, ERBB4, AREG, BCL2, IL4R, CENPE, PA2G4, LRP6, SDC1, ACTN2, ECT2, CCDC88A, TRIM24, CCNF, HSPB3, PVR, THY1, NCK2, RARA, DNM2, OCLN, RARB, MMP3, SMPD1, RARG, RAB5A, PAK3, TRIP6, MPL, MST1R, EDN1, FGF2, LAMB1, CKAP2, POLR1G, SULT1A1, KDM7A, CCND1, GPX1, GRB2, CCNB2, RHOU, MCM2, JUNB, PTPRK, CTSG, NUP88, CXCL3, GPX2, ADA, L1CAM, CALM1, ITPR3, MYO1C, KEAP1, DCC, NUP93, CASP8, PTK2B, RAP1B, MARK3, INPP5D, EFNB3, GPX8, PDPK1, SOCS5, E2F1, NRP2, LPIN2, CCND3, GRAP2, RBBP4, MELK, ARRB2, NCOA2, MEF2D, ATG7, FSCN1, CCR5, KLK3, MAX, NEFL, CSF2RA, MIOX, PELP1, IL2RA, FBXW7, TENT4A, SMC2, BORA, IL6, TLN2, DTL, COTL1, PDGFA, CHUK, CD2, F11R, AMPH, H2AB1, FIZ1, TAF1D, ESRP1, LAMA3, MCM10, MAPKAP1, CRK, CDC7, CAV1, FLT3LG, GAS6, EPN1, ORC1, NFKB1, LRIG1
